Paper: PMC9082853 (part 2 of 4)
Source: Rummagene, which extracts columns of genes from supplementary tables. Genes are given as human symbols even where the study used another organism, and not in the table's order.

Column: 12859_2022_4706_MOESM1_ESM.txt--ensembl_id_protein
Caption: Pietzner et al. reported **1**  Additional file1. pqtl distances and meta data Pietzner
Genes (1789): TXNDC5, FOLR2, MAGI2, EPHA1, LRP8, PRKCI, APOF, ATOX1, PDE5A, CASP3, FCRL3, FIS1, DCTPP1, CCN3, ITIH4, PLA2G5, PGLYRP3, GSTM1, GPD1, SIGLEC12, CD109, KLK10, DHX9, TP53I3, MAP1LC3B, RAP1GDS1, CCM2, SV2A, NPTX2, MYBPC1, ADAM30, ITIH2, MUC16, ROBO1, ECI2, TMEM132C, HS6ST1, TCP11, PLEKHA1, TXNDC15, CAV3, ABO, SERPINA9, SEPSECS, EPHA5, PMM1, GPNMB, INPP5B, IGFBP1, MTMR6, TLR1, DIRAS3, TIE1, GSN, SERPINA3, DARS2, PDGFRL, MPZL1, FBLN1, ENGASE, PLAT, ARB2A, CLN5, BET1L, PCSK1N, KDR, IER3, APOB, ACADVL, KIAA2013, HSD17B10, CCL21, VIT, CPNE1, OTC, NUDT5, PROC, IL10RB, DTX3L, APCDD1, C8G, UBLCP1, MAN2B2, SAT2, EIF1B, PDCD6IP, GORAB, PPM1L, GCLM, UBE2C, AIF1, FGFBP3, RGS18, CRTAC1, TNFSF8, GP6, NPNT, KAZALD1, UNC5C, EFNB1, CLSTN2, APOA2, MDK, SCARA5, ATRN, AGRN, CP, HAVCR1, RRAS2, HGF, BTC, BCHE, UTS2, MATN2, ALPL, YARS1, ELMO1, CDKN2C, SPDEF, KIAA0040, LDHA, ALAD, ADAMTS4, CALCB, NUDT2, KISS1, DDX19B, POSTN, SPACA3, QSOX2, PSG4, IL9, STC1, GKN2, PCSK9, COL11A2, LGALS2, AGT, ANG, CNTN1, PLXND1, P3H1, STIM1, ADAMTS13, DLD, SPHK2, WFIKKN2, ULBP2, APOE, C1GALT1C1, RARRES1, PLD5, CXCL12, CD46, PPIL1, RAB1A, ANTXR2, AGA, GREM2, C1QTNF9, PTGR3, CST4, PROK1, TPST2, ADAM22, PRSS3, NEURL4, GXYLT1, KCNN1, NT5E, TLE5, DCUN1D5, GP1BA, USP8, BPNT2, RPIA, AOC1, LRRTM4, SAR1A, PSG9, GSTM3, KCNA10, B3GNT2, HMG20B, PRND, MXRA8, APOC1, REN, FLII, SLC35G2, HAPLN4, LGALS9, PSG7, TAPBP, ALKBH3, ELANE, CPZ, RHOC, IL1R1, MYOC, LARGE1, IGDCC4, ACAT2, SULT2B1, FANK1, CTSB, CLEC12A, CD164L2, HHIP, DMKN, SYNCRIP, KLK7, HDHD3, LCT, DSG2, RNASE2, LILRA6, KLHL12, LDLRAP1, GPCPD1, FGG, VSIR, HSPA1L, PGM1, PRKCA, CDON, SMOC1, EMC1, FAHD1, NPTXR, TNFSF12, PCNP, CRAT, LILRA2, PDGFRA, GAA, ACYP2, CTSO, MMP13, ACP1, PIR, RNF13, RBP1, PCSK1, RPA2, AKAP7, CD177, MGAT4B, GATM, S100A7, CHRDL2, TFF2, SARS2, BPNT1, NPW, KCNMB3, CFHR4, UBASH3B, C1QTNF3, PCBD1, C1S, GGPS1, TNFRSF9, SYTL1, VAMP4, PLXNA1, FGFR1, NADK, NLGN1, OLFML3, SCMH1, TRDMT1, FCGR3A, SPINT2, CBLIF, TIMP3, PF4, POGLUT3, NCAN, CHMP3, NELL1, EFNB3, MYO6, TNFRSF1B, VNN2, CHAD, LMAN2L, CSMD2, CCN1, CFD, CD200, HRG, GZMM, WFIKKN1, RNASET2, GMPS, CD7, GRN, SLC26A11, TTC9B, DLG3, MYORG, OBP2B, MYSM1, TAC1, PROK2, NT5C2, TREM2, EPHA4, FH, MICB, NRP2, NUCB1, IL12B, PTGR1, DDX19A, LGALS3BP, SLC22A16, PIP4K2A, APOH, ARSA, ABHD14A, RALB, SPINK4, DTD1, ASH1L, NMRAL1, HPCAL1, TEPSIN, FTCD, MTPAP, MGP, SPHK1, ENPP2, VEGFA, DNASE2B, REG4, ADM2, MINPP1, ATF6, KRT5, ISG15, CD40LG, TLR3, KIR2DL1, MBL2, DRAXIN, GPD1L, IL11RA, FSTL1, NT5C3A, F13B, MATN4, CHST12, MMP12, BPTF, MXRA7, CYB5A, PLCG2, CFH, PLA2G12B, LILRB3, HTRA1, LILRB1, LBP, CCL11, RARRES2, SULT1C2, MST1R, LGALS3, PECR, SCIN, CHST9, MANBA, MSMP, IDI2, A1BG, BATF3, PTGFRN, DNER, RAB22A, KCNAB2, NUP210L, ALDH3A1, SPARCL1, DLL1, HLA-DQA2, PRDM1, LMAN2, ACADM, CST1, RHOB, ANGPTL1, CLEC1B, HK2, LDHC, C3orf18, PFKM, DPY30, RAB6B, PIANP, GSTA4, TGFBI, EPHB2, LSAMP, SLITRK4, SNAP29, LRPAP1, LRRC15, TCEA2, SERPINH1, GCA, ENPEP, ANGPT2, PCYOX1, DKK4, PNKP, FCER1A, OMG, COLEC10, OLFM3, SBDS, UBA2, ECE1, JTB, DSC2, LILRA4, TNFAIP3, ST3GAL1, DNAJB12, LCN1, CD48, IL15RA, AKT2, WIF1, DNAJB14, GNMT, ARSK, UNC5B, HTR6, F5, PTK7, FOLH1, LILRB2, H6PD, ESM1, SULT2A1, HSD17B14, CAPG, SIGLEC1, ANXA2, SEMA3C, C1orf162, THSD1, POMGNT2, IL1RAP, NMB, GCDH, FUT3, COL15A1, ACE, VEGFC, TMEM190, BPI, ESS2, TMEFF1, XXYLT1, PGP, INSL5, IL25, CMBL, ABHD10, PIP, HSPA6, TCN2, TGFB2, SNUPN, STARD5, CUL9, SIRT3, HPSE, GLIPR2, SERPINF1, APOD, MYZAP, RBP5, NUDT9, REG1A, FCGR2B, EVA1B, DEF6, IGLL1, PTGES2, DDT, MCF2L, CCDC126, FCRL5, ARHGAP25, IMPDH2, TMEM52, EDAR, AFM, ETFA, IDH1, PIN4, C1QTNF1, CRP, LY75, BIN1, MTHFS, AMY2A, PNP, B4GALT6, CRTAM, FOXJ2, MPL, GMPR2, PLEKHA7, PLXNA4, LGALS8, BTNL9, RAB5A, APOA5, FSTL4, ESD, PNPLA2, FBP1, CA5B, RGS5, LYZ, ASIP, PMEL, PTPRJ, CROT, EGFR, HSPB1, CTSK, SEMA3E, F11, ASMTL, LTF, COL1A1, LEPR, NTN1, NCAM1, BID, LAG3, DPP7, SDF2L1, PABPC4, PRMT3, HAGH, CHCHD10, PDLIM1, AP2A2, SERPINB13, ST6GALNAC3, CCL17, CLEC11A, TEC, NISCH, RAD51D, XRCC4, SH3BGRL2, TMEM9, ROBO2, PCSK2, PTN, FKBP7, CCL22, FN1, AP1G2, FLT3LG, C6, PRSS57, PLAUR, CTSZ, GLA, SVEP1, EREG, ARHGAP45, LIMA1, EIF5A2, PLA2G2A, PRTN3, CEMIP2, FCN2, NOTUM, NAGPA, PDHX, CCN5, IL5RA, QDPR, CR2, EPHB6, CPB1, S100A2, FAM20B, CLIC5, DCTN2, PSAT1, DHX8, INA, CLEC4C, SWAP70, TES, SPINK5, SERPINF2, IL17B, CSRP1, SEMA6B, NDUFB4, NID2, C1QTNF5, MAPK3, DEFA5, YWHAB, BOC, MASP1, LILRA5, ANGPTL3, PBRM1, KLB, OPTC, ERBB3, LPO, HYAL1, HAVCR2, LINGO1, SYT11, RTP4, ENTPD5, HGD, ADH5, C5, DPEP1, MET, MMP1, GPC6, ACAA1, PDCD1LG2, ACY1, HINT1, ADSS1, GABARAPL2, COLGALT1, MZB1, CD47, CD209, TNFRSF8, TCL1A, PXDN, BST1, GPC1, EFS, MAPKAPK2, EPHB1, SAA1, GBP6, FCN1, CABLES2, NT5DC3, NLGN2, MANEA, MLF1, SLITRK6, DNAJC30, B3GALT6, ADH6, P4HB, CRIPTO, LCP1, BPIFB1, ARRB1, ABLIM3, CD200R1, QPCTL, ENTPD1, PDK1, NSF, FGL1, CFHR1, NAAA, TACSTD2, NTM, ACAT1, IDUA, NFASC, GMPR, COLEC11, FGF2, APP, ALDH6A1, FSTL3, UCMA, C2, POR, CPM, ITIH5, VIM, ASRGL1, MAPK9, TGFBR3, UXS1, VAMP7, SELE, LYPLAL1, GPX7, IRAK4, PRDX3, PMVK, DHX58, CA8, ST3GAL6, GSTP1, SERPINB1, CPQ, SNX7, PDCD5, MAPRE2, COL9A1, MYDGF, COMMD1, OXT, OSMR, PKP2, SDSL, PC, ENPP6, CHIA, PPIC, ISCU, UPP1, C1orf185, CD244, IL13RA1, GIP, C1QC, POFUT3, SIAE, EGLN1, APOM, VWA1, ENO3, TMEM106A, ITLN1, TNFRSF6B, MMP10, CA3, SPON1, HMOX1, PRSS8, NEGR1, OLFM1, MPPED2, CDKN1B, MCL1, PRPSAP2, TREM1, FJX1, ITIH3, TBCB, RABIF, CYB561D1, LRP12, TIMP4, TNR, C1QL1, SAA2, CRLF1, OPCML, PLXNC1, TNFRSF18, SEC22A, MTHFSD, B4GALT7, LHB, A2ML1, EDA, CNTN2, COL6A1, TAGLN, CX3CL1, IL33R, CD72, FCER2, OGN, RSPO1, GLRX, HTN3, WNT3A, TIMD4, FGFR3, DNAJB6, BRSK2, IL6ST, HADH, NAGK, HSPG2, FLRT2, IL6R, TIGIT, CAMP, SIRPG, THBS4, APOBEC3G, ATP1B2, IGFBP3, IGSF3, ITGA2, BOLA1, KLRB1, IL16, GRHPR, OPRPN, IL23R, VWC2, PDCD6, PRDX1, GLRX3, AKR1B1, DNAJB4, FCRL4, STAT6, CCS, GOLM1, FETUB, RPE, GDI2, SERPINA4, LRRTM1, GFAP, GSTO1, CPN2, MPO, BCAM, IDI1, EPHA10, NAP1L4, TF, NFU1, SEMA3G, CREB3L4, NOG, LAD1, ANXA11, IAPP, USP15, IGSF8, PRPSAP1, KIAA1549L, NDST1, SERPINA10, ITPKA, PNPO, MLYCD, FCN3, LRP4, TWSG1, CCDC80, POGLUT1, CBR3, LECT2, CD163, PDLIM4, MMP7, UROS, AKR1C3, LIPN, FUT8, SLPI, RPS10, ASF1A, ROR2, AGER, CNTN4, CRADD, PTGDS, ULK3, ARG2, CSF1R, CST5, S100A12, NELL2, CYB5D2, PLTP, PRG3, RAF1, SNPH, RBP7, GCKR, CD55, COL6A3, TXNL4B, CHKB, BTN3A3, ANXA1, KL, AGFG1, CTNNB1, UNC45A, ACAN, SEMA4A, JUN, KLK8, GUK1, BDNF, RBM17, CLMP, SIGLEC7, GLCE, SLAMF7, HDHD2, CYB5R2, IL1RN, PPCS, TNFRSF19, DCLK1, FCRL1, MLN, BCL10, TMEM132B, TGM3, CD300LF, ADAMTS5, CLK2, RSPO3, NT5M, MRAS, PAM, IL18RAP, SPATA20, SERPINA11, RMDN1, RHOA, PACSIN3, DBNL, ENDOU, IGFALS, GDF15, HIBCH, MMP3, ADIPOQ, PRXL2A, HBZ, ACP5, COL2A1, NR5A2, FABP2, ADAMTSL1, DAPK2, CRABP2, DEFB113, IL20RA, SEPTIN11, PLCG1, C3, IGBP1, PLOD2, KIR2DL3, AKR1A1, ICOSLG, FCMR, RRAGC, SERPINA12, TSG101, ADGRG1, EPB41, PILRA, CFHR5, PHPT1, TMEM106B, PSAPL1, APOC3, GSS, SULT1A3, AMIGO2, RIGI, RNPEP, NTRK3, BMPER, B4GALT2, ZG16B, ISLR2, ANXA4, PPP1R14A, ALOX15B, TMEM132A, GBP1, IBSP, COMP, SCUBE3, GHR, RAB13, PNLIPRP2, GALNT16, UST, VARS1, MYOM3, ICAM4, APCS, NQO2, RAB2B, MVD, NT5C3B, SETD2, LGALS4, FRZB, AMY2B, IFNLR1, TSTD1, ALDOC, LSM4, PSG3, KLK12, NTNG1, CBR1, CETN3, GRPEL1, FAP, GSTA1, CD14, CHRDL1, SAA4, ICAM5, AGRP, CELA2A, ERAP1, GNPTG, LGMN, HEXIM2, CTSE, CD33, MFNG, MAN1A2, HOPX, CNTNAP2, AHSG, ADGRF5, IL1R2, CD300LB, ARPC1B, LGALSL, TINAGL1, SPON2, FCGR2A, MST1, PLXDC2, CHST4, MANF, SNX1, FAH, ENSA, GM2A, NDRG3, SPINK1, HSD17B7, UBD, NQO1, COL6A2, HEXIM1, PLA2R1, GZMK, TREML2, NID1, C1RL, C7, SDC3, DTD2, ASPH, SPP1, DNAJC17, CD300A, KLK14, HPGDS, GBP2, ESAM, EGFLAM, PSMA5, ATF6B, CSF2RB, DYRK3, CHIT1, NIT2, BTG2, CPOX, B3GAT3, HSP90B1, PGLYRP1, LYPD3, ALPP, MMP14, PLD3, CACYBP, CXCL1, GNRH2, SECTM1, MFGE8, A4GNT, ERAP2, CACNA2D3, GP5, RPS3, IFNGR2, GFRA1, ENTPD3, PGLYRP2, POLM, TYRO3, RGS4, PCDH9, CHI3L2, RECQL, BMP10, COCH, ISOC1, ALDH1A1, FAM234B, BTNL8, CPB2, RGMA, ALDOB, SFTPD, B3GNT8, PEAR1, EHBP1, PARVA, SMOC2, TMEM87B, STAMBPL1, KPNA2, TARDBP, ASPN, LAP3, POFUT1, HOMER2, IMPA1, HS3ST3B1, CBLN4, A4GALT, NCR1, ENO2, LRRN1, LAMC2, CYB5R1, DLK2, COLEC12, BTLA, PENK, SLC6A9, WARS1, NOTCH2, TTL, SPINT1, IL7R, GLYAT, IGFBP7, SRL, PSMB1, GALNT2, CA10, NRAS, SFRP1, NCF2, FBP2, DDC, ECH1, TNFRSF11B, SRGN, GSTM4, F9, NUDT12, DNPH1, ARL3, PRKCSH, ANGPT1, CNP, PTHLH, HEXB, FGR, PTPN9, SHMT1, CFL2, RTN4R, BTD, LIFR, VWF, PSAP, DNAJC27, LYVE1, VCAM1, TIRAP, DCTD, TNFRSF4, DKK3, SHBG, XG, ERN1, VTN, SELL, PRCP, LUM, PTPRU, CD58, AK5, MGAT4C, NUDCD3, PCSK7, DEFB1, ADH7, TOM1L2, POLR1C, APLP2, LGR4, BPHL, BCAT2, RET, CXCL9, TXNDC12, PDGFRB, HABP4, DNAJC19, CCL25, MATN3, PPFIA1, NANS, RFK, BCAN, NOTCH1, CAT, HAPLN1, STAP1, WNT5A, MPZ, CBL, MAN1C1, OLA1, REG3A, VEGFD, TNFSF14, MMP8, EVL, TFF3, NPTX1, IDE, CAMK2D, NAPG, UBE2T, TNFAIP8, IL2RB, MTIF3, PARK7, ZFAND1, CA1, CD5, EFCAB14, IGFLR1, C9, MCEMP1, PGAM1, SIGLEC14, CDCP1, ABL2, KPNA1, TMEM132D, SMPDL3A, POLI, JPT1, GRAMD1C, RSRP1, RGS8, SCARF2, PRSS2, AKR7A2, CA6, SH3BP2, FASN, PREP, PRSS27, IFNAR1, EPHA2, CTSV, ACP6, IL3RA, SERPINA1, HSF1, LY9, FAM20A, TFF1, STX7, PDIA5, SPOCK3, PIGR, FHIT, RSPO4, COMT, CD8A, PSMB4, DARS1, F2, FKBP4, PHEX, STAT3, LRRC4C, OVCA2, PDGFD, SMAP1, TNFAIP6, THBS2, ADPRS, TNFRSF17, TAGLN2, CADM1, ROS1, DGKB, FAM3B, OAF, HDGF, CHL1, PDE4A, NPPA, SCARF1, GUCA2B, CA11, ANKRD27, CTSH, FAM162A, SELENOW, CD274, CHFR, HTATIP2, SPOCK2, ADAMTSL2, BMP8B, S100A10, GRB7, KYAT3, KIR2DL4, GNPNAT1, HS6ST3, ART3, DCUN1D1, HGFAC, CRNN, ACOT8, NMRK1, SLIT2, GGH, THG1L, SEMA4D, SYK, KLC1, CCDC134, MAPKAPK3, GLO1, CXCL16, ADH4, PI3, MGAT2, C1orf198, SFTPB, ARF4, FUT5, CNTFR, SNCA, CASS4, TEK, APOA4, ADH1A, MFAP2, CCL7, EIF1AD, RNASE1, RNF24, PAWR, NPPB, TOR1AIP1, UNC5D, CTNNA2, HSPA1A, ERO1B, NAE1, CDH5, PNLIPRP1, AGAP2, SERPINB8, ATXN3, SH3GLB2, ENPP7, MAPK13, MMP19, SDF2, PSG5, SERPINE2, PYGL, DAPP1, NLGN4X, IGF2R, ALCAM, SEMA5A, ADGRE2, TNFRSF21, CBLN1, AZGP1, A2M, SORD, PPM1D, CAMKK1, RNASE4, PDK2, NTN4, PPIE, ALPG, CST6, CHMP2B, UGT1A8, CNDP1, RAET1G, CCDC50, ITIH1, PPA1, EXTL2, ROR1, IHH, MFAP4, FER, B3GLCT, SPINK7, CRISP2, PLXNB2, ICAM1, RIDA, CLEC3B, B4GALT1, LILRB5, F10, CD68, DKKL1, CD1A, SCGB3A1, TPP1, MMAB, ADAM23, CFI, KREMEN1, SEMA6C, TNC, RGMB, KNG1, NDE1, MAX, PEBP1, NEO1, FBL, EBI3, KPNA6, APOL3, UGT1A6, PF4V1, EFNA5, GC, SLAMF6, BOLA3, GFRA2, SELP, CTSD, PLAU, RAB31, SRA1, CNN1, CNPY3, IL22RA2, APOL1, ADI1, RBM24, CST3, MMP9, AARS1, APPL1, REG3G, PYCR2, MUC1, IL1B, SMPD1, SDCBP2, ASL, ASGR1, PGM2, KLKB1, LRIG3, GREM1, RNASE3, IFIT3, FBLN5, EVA1C, PATE4, FAIM, WFDC1, METTL24, HP, C1R, LEFTY2, MANSC1, PROS1, PGLS, CREG1, IL17RA, CXCL11, PMM2, NME4, RNASE6, CTRB2, SUMF1, SOD3, TFRC, TRIM3, IL17RD, TCN1, CCN4, CEL, SIRPA, SFN, CRHBP, NFKB1, FAM151A, S100A14, TGM2, PDXK, ALDH5A1, XCL2, NMNAT1, LYN, DLK1, SERPINA5, FCGR3B, EGF, CARD9, DPEP2, PLG, GFRAL, ART4, SERAC1, UBE2E1, NEK7, IRF3, CST2, SH2D1A, COL18A1, CPA4, MX1, SLITRK3, MSR1, FABP1, RPN1, PKDCC, AIF1L, NAGLU, NUDT1, TAPBPL, FAM3D, KLK13, PTPN7, CYTL1, MAPK12, TESC, S100A16, SNX8, MTHFD2, CRELD1, ACADSB, CD5L, FCRL6, GPC5, GUSB, CDH17, PZP, VPS26A, DUSP28, CHST11, FXR1, PDZK1, MTFR1, ALDH2, CRISPLD2, CR1, C1orf115, SPINT3, MTRF1L, NCF1, LRIG1, CNRIP1, AMBP, FMOD, ELL, GSR, EGFL6, SERPINB5, RETN, RTN4IP1, ARL6, CD36, HEBP1, SIGLEC9, CHI3L1, SEZ6L, NT5C, CNTN5, DSCAM, PSMD9, TP53I11, KIAA0319L, MAD1L1, INHBC, CTSS, ACOT13, PDE3A, NAXE, SCUBE1, QPCT, MCEE, SERPINE1, ALDH3B1, MIA, GZMB, NPL, GAS6, ACVRL1, NCR3, APMAP, DPT, DCXR, YBX2, GNLY, NCAM2, TAX1BP3, SFRP4, FLT4, COL10A1, ENG, KLK3, CERT1, PPT1, KLK6, NRP1, AKR1C4, CLCA1, UFC1, IVD, F3, GLUL, SLITRK5, CRYZ, SGK3, ASAH2, AKR7A3, HNRNPAB, SERPING1, CKMT2, CCL8, RAB27A, CD59, CDHR5, FAM171B, CTSF, LRFN1, UBE2F, SYTL4, TNFSF18, CFB, VWA2, SCG3, EMILIN3, PDGFC, FOXM1, SNX4, IL18R1, SIGLEC6, CSF2RA, CDNF, FKBP1B, ACBD7, MRC2, UGDH, GSTT2B, ELAPOR1, HJV, CD300C, FAM177A1, FAS, CRYGD, ENTPD6, SPINK2, SH3BGRL3, OLFM2, DTYMK, PRSS22, PKLR, TPST1, FLRT3, TFPI, WWOX, NHEJ1, PPP1R2, SERPINA7, DNAJC10, TPSAB1, MTHFD1, SPINK6, ARHGEF25, ANXA5, CPXM1, PCOLCE2, UROD, SH2D1B, NRXN3, LANCL1, EIF4A2, FOLR3, EFEMP1, ARSB, GLRX2, RBP4, ENPP5, IRAG1, KLK11, MMP16, CALCOCO2, CHST15, CFHR2, GLTPD2, MANSC4, IL36R, ECI1, AK4, BDH2, PCOLCE, DBI, SELPLG, UTS2R, TNXB, CA13, DNAJB11, INHBB, GNPDA1, FCRLB, MAP2K1, KYNU, CLSTN1, IL12RB1, IL27RA, CHGA, CTRB1, PLA2G7, SIRPB1, PLXNB3, CCNH, CST7, C4BPA, F7, DECR2, IGFL3, PTX3, CSGALNACT2, MDGA1, LEAP2, SRI, RPS6KA1, PLEK, CLPS, YEATS4, PPID, ARFIP1, DKK1, TK2, AIDA, ECM1, LMOD1, SF3B4, REG1B, ADA2, LRP11, ITPA, CXCL5, GSTZ1, RRM2B, CXCL6, REXO2, CRYBB1, PALM

Column: 12859_2022_4706_MOESM1_ESM.txt--ensembl_id_ld_proxy
Caption: Pietzner et al. reported **1**  Additional file1. pqtl distances and meta data Pietzner
Genes (525): LRP11, NAXE, CETN3, PGM1, ALPG, AGRP, BTNL8, HTN3, VSIR, PDGFRA, ABHD14A, NINJ1, TEK, PEBP1, AKR1C3, CR2, IBSP, PDHX, ATXN3, FUT8, GPD1, TYRO3, MTHFS, AOC1, SHANK3, ERAP2, VPREB1, CPNE1, NT5E, CTSB, COL10A1, CX3CL1, NPHS2, CBR3, PSMD9, SIRPB1, GNRH2, FCER2, ITIH3, SEMA3E, PREP, HAVCR1, ECI2, APOE, H6PD, NCF1, CFHR1, CFAP65, BDH2, CHI3L1, RTP4, CD7, CATSPERH, PSMB1, LIFR, ARMC3, C6, CD48, KIF9, ITLN1, DUSP28, LUM, NAGLU, GZMB, FUT3, NID2, ALCAM, IL6ST, GM2A, APOL1, NADK, KREMEN1, NMB, RBP1, C8G, SERPING1, DNAJC30, C7, RIC8A, PJA2, ART4, NT5C3B, C1S, PLA2G7, HDGF, BANK1, MXRA8, FLII, CPZ, FGL1, IGF2R, TXNDC5, FBP2, UNC45A, CLSTN1, HLA-DRB5, LVRN, OGFOD3, MANSC4, PRSS57, PTGR1, CPN2, LIPN, BPI, AIF1L, SERPINF2, FCN2, LECT2, NBPF3, CYP21A2, CHAD, CPOX, HEXB, HAAO, KIF24, TFPI, PSG5, IGLL1, LHB, CST5, DDC, LAMC1, F9, SORD, SCIN, NPW, ADSS1, PHETA1, B4GALT2, ALPP, IDUA, IL2RB, FUT2, DPEP2, SELPLG, CPB2, CFB, NQO2, STKLD1, QSOX2, MCL1, MFGE8, ARPC1B, CLEC3B, ASPH, CCN3, PLXNB2, DNAJB11, LY9, MPO, MICA, CD72, AARS1, FAM234B, COL6A3, ICOSLG, NRP1, ANKRD27, BTNL9, PLAU, LAMA5, MBL2, NAGPA, GMPR, RGMA, IL17RA, CRYZ, IL38, SHMT1, ESS2, PKDCC, FN1, PSG4, MYORG, STAMBPL1, CSGALNACT2, NEK7, POFUT3, ENPP7, TREML2, SIRPA, CASS4, JMJD1C, CDHR5, TFRC, ERO1B, F7, CFHR5, GAA, ALOX15B, OR8I2, ENTPD6, C1QTNF9, DHFR2, MS4A14, GALNT16, NT5C2, SPHK1, PLEK, CRIPTO, BTC, PILRA, ADAMTS5, GSTO1, CDH17, GC, LGMN, CRNN, GDF15, CTRB2, OLA1, SPON2, APOL3, SERPINE1, CR1, TMEM132A, TNC, GFRA2, RNASE3, ZAN, PCSK1, ISCU, PSAPL1, ANTXR2, C8A, NBEAL2, CHST13, SERPINA9, FOLH1, ICAM5, EGFLAM, C2, CNDP1, ADH4, CDH5, CPB1, RASSF6, TMEM106B, AKR1C4, BCAM, SERPINA11, TMEM132B, C4BPA, CLEC4C, UGT1A6, BUD13, FABP2, EBI3, TLR4, KLKB1, AFM, WHAMM, COL9A1, NPNT, RMDN1, DKKL1, MYDGF, IL12RB1, IL5RA, GP1BA, FLT4, MMP9, CD109, CSF1R, MTHFSD, KLK3, CXCL16, COL2A1, RPS6KA1, ROR1, ERAP1, DPEP1, LILRA6, PLXDC2, ALKBH3, GCKR, ITIH2, SEZ6L, ENPP5, INPP5B, NAAA, ETFA, EFS, KLK12, MMP7, CST3, POFUT1, COL6A1, FSTL4, PLOD1, S100A2, OAF, LCT, FGB, IL7R, INSL5, MTRF1L, VWC2, ARSB, TNFRSF19, APOB, ANXA11, ORC1, FAM162A, KIR2DL4, INHBC, CUBN, KIR2DL3, NELL1, CCNH, ITGA2B, GNLY, GPRC6A, MGP, CFH, POLD3, POR, FUT5, PECR, AFAP1, MX1, CD5, SERPINA7, NUDCD3, PMM1, PYGL, GLCE, IGFBP1, SCARF2, LILRB5, TFF3, BOLA1, PDCD6IP, MLYCD, CCL11, CLEC12A, PI3, IL33R, FCGR3A, CA1, TPSAB1, PARD3B, MTPAP, GP6, SERPINB5, C1R, OMG, CA3, GZMM, SERPINF1, DLAT, CD200R1, GATM, NISCH, AHSG, CST1, DBI, CD200, FCRL6, HGD, PTGFRN, TNFAIP3, GSTM3, PATE4, RBP5, PMFBP1, CHIT1, MATN4, C5, TAPBP, RIGI, DNAH11, SPINK5, GLRX3, EGF, CTSD, GPC1, COMT, CFHR4, IRF3, ADAT1, ADH7, TIRAP, SIGLEC12, MANBA, HIBCH, CFD, RNPEP, TIMD4, ARSK, KLB, TCN2, PZP, GSTM1, SIGLEC1, VWA2, XRCC4, MYBPC1, MANSC1, IFNGR2, SPINK6, TNFRSF1B, ADAMTSL1, F5, RGS9BP, SFTPD, PEAR1, MAN2B2, ADAMTS13, DISP2, USP8, ACYP2, AKR7A3, PLXNB3, NQO1, A2M, SPINK4, SLC26A6, CRLF1, FCGR2A, GIN1, CLN5, ST3GAL6, PCSK7, HRG, KLK10, ARSA, KLRB1, GHR, IRAK4, MCEE, TMED5, IL17RD, ALDH6A1, NUDT1, ART3, RNASE6, IL27, CDON, ATOX1, PLAT, HAVCR2, GBP1, BST1, LEPR, EIF1AD, AKR1A1, CELSR2, BCAN, PRSS3, CNPY3, CCL22, B3GLCT, KNG1, VEGFC, APOH, ALDOB, CREB3L4, ITIH1, EPHA10, SELL, SPARCL1, PPID, MST1, PPIC, HLA-DQA1, FAHD1, LGALS3, TRDMT1, FBP1, TAPBPL, NT5C, CTSZ, UQCC3, SPINT2, B4GALT6, GLYAT, SKIC2, APCDD1, BCHE, ACAA1, CPN1, KYNU, HSPG2, LILRB1, IL16, CHGA, PIGR, CLEC1B, SRA1, SERPINA1, SWAP70, B3GALT6, CABLES2, PRTN3, TMTC4, LILRB2, ZPR1, ADGRF5, PLG, CEP70, AMY2B, ECM1, RARRES1, MTMR6, C3, PNP, LGALS9, ACY1, CCDC9, PTK7, MMAB, SERPINA10, SUPT16H, SEPSECS, FGFBP3, DHX58, PON1, KRT5, KLK14, PGLYRP2, AGT, LILRA2, ACP1, CA6

Column: 12859_2022_4706_MOESM1_ESM.txt--ensembl_candidate_gene_1
Caption: Pietzner et al. reported **1**  Additional file1. pqtl distances and meta data Pietzner
Genes (1578): SERPINE1, ANXA11, PIP4K2A, GSTZ1, UCMA, SERPING1, PDE4A, ST3GAL6, DBNL, GMPR2, FCGR2A, PTN, SPINK4, PROK2, CKMT2, LAP3, ADAMTSL2, IBSP, ADH7, OLA1, BDH2, GSTP1, PIGR, MTRF1L, NFKB1, CD163, SERPINA10, SFRP1, NEGR1, CXCL1, ESS2, TAGLN, IFNLR1, DCLK1, B3GLCT, ARHGAP25, CCL21, NOG, KLK10, PLXNA1, CNTN2, GLRX2, PSAT1, CD300C, FN1, MICB, CD68, ALDH3B1, ITIH5, HTN3, NFASC, CFD, S100A16, CCN3, DNAJC27, POFUT3, ALDH3A1, FSTL1, NEK7, VWA2, NAGK, MAPK12, FHIT, PJA2, CAT, NPPB, SERPINA12, OTC, GLT8D2, BANK1, CHAD, SGK3, MRC2, PILRA, NANS, GLIPR2, F13B, SLITRK6, LYPLAL1, HS6ST3, PTPRU, ANGPTL3, STAMBPL1, SMOC1, MMP16, QSOX2, HPGDS, MPO, ASL, MAPK3, NT5C3A, GREM1, MAP2K1, DCBLD2, SNX1, FCN2, PARVA, FIS1, GP6, AMIGO2, PSG5, CCN4, ENTPD1, DSC2, IGDCC4, SPOCK2, SNUPN, LIMA1, ALDH1A1, C4BPA, TXNDC15, CRTAC1, HGF, NTNG1, OLFM3, APOH, SPINK1, STIM1, ACAN, CSF1R, SPARCL1, UNC45A, ANGPTL1, PGLS, NQO1, ARF4, CCDC126, TCN2, CERT1, DLD, NAPG, KLK14, FUT3, HS6ST1, PPP1R14A, PCSK1N, XXYLT1, ACYP2, FER, TPSAB1, KYAT3, HSPA1L, TNXB, MTFR1, SBDS, LBP, OAF, DNAJB12, CRYZ, SIRT3, PC, CLPS, DNAJB6, YEATS4, CD58, UST, RAB38, IDUA, PTGR1, FAM162A, DNER, CD300A, PTPRJ, ST3GAL1, ASAH2, ANXA5, ANGPT2, NT5C3B, DEF6, PF4V1, ENTPD5, GSTM3, HK2, BCAT2, NCAM1, MXRA7, TGFBR3, POLM, RTN4R, AKR1A1, MDK, CD40LG, GLRX, CAMK2D, CCL17, LGALS9, MTHFS, CNN1, RECQL, CHST13, EFS, CTSE, MYZAP, FOXJ2, DNAJB4, ESD, ROBO2, CNTN4, ENPP6, IL7R, B3GNT2, CRNN, RNASE1, PEAR1, SFRP4, RRAS2, PGLYRP2, KIAA2013, DEFB1, DKK3, DNPH1, GPD1, PCDH9, CCNH, RIDA, NDE1, ASMTL, LINGO1, HSPG2, NFU1, ACP5, POGLUT3, DUSP28, GRN, C1R, PHACTR2, FAM20B, LDLRAP1, ESAM, GCKR, TMEM190, EMILIN3, MFNG, NAXE, GALNT2, CEMIP2, RARRES2, SMAP1, PIN4, PEBP1, SFTPB, CRIPTO, RNASE4, SLFN14, CHST11, DDT, CNTN6, ENDOU, GSTO1, SELL, RBM17, GNPTG, DSCAM, RPE, LILRA6, FSTL4, MTHFSD, ARSK, C3, FAM177A1, MTIF3, CR2, FOLR3, PNKP, PLAU, PTGDS, KRT5, ADI1, APP, GRPEL1, CPB2, PGA3, NUCB1, COL6A2, IFIT3, EVA1C, CASP3, TCEA2, A2M, PTK7, IDI1, CST4, ARL3, PDGFD, PGM2, ALPG, HEXB, HBZ, TNFAIP8, CD274, DDC, PCNP, HGFAC, PYGL, SIRPB1, PSAP, HOMER2, ACY1, BRSK2, ISOC1, PLA2G7, HNRNPAB, KPNA6, PATE4, CBL, GCA, SKIC2, OLFM1, WFIKKN1, TIMD4, FCGR3B, SMOC2, PIK3CB, CSF2RB, NCR1, PDLIM1, BPNT2, DPEP1, GRAMD1C, SIRPA, SEZ6L, ROR2, PPFIA1, IL3RA, CRYGD, CPNE1, SIGLEC9, TWSG1, TYRO3, ENG, ESM1, NLGN4X, F11, LRP8, AARS1, CCN5, MMP8, KIF9, SPINK6, PGLYRP1, SLITRK5, LILRA4, C5, PREP, CNTFR, NTN1, NPTX2, CEL, SYK, CUBN, BOLA3, IRAK4, COL10A1, S100A12, KLK12, GDI2, CTSD, STAT3, B4GALT7, CHGA, SNX8, MGP, CTSO, CD7, NUDT9, NUDT5, NMRAL1, PMM1, IL22RA2, FCRL6, PIANP, MATN4, NOTUM, GPCPD1, NQO2, ITPKA, CLMP, EPHA1, LAG3, VPS26A, OVCA2, ATOX1, CX3CL1, EPHB1, PLA2G12B, CRLF1, CLEC12A, GNPNAT1, CD48, IGFBP7, VSIR, SERPINF1, DKK1, SRL, KIR2DL4, PMM2, FUT2, PMEL, LEAP2, CHCHD10, ARFIP1, FUT5, MPPED2, CBR3, RBP7, NPL, ARHGEF25, IGFBP1, CABLES2, GC, LMAN2L, GDF15, B4GALT1, PROC, PRSS3, NUDT12, MYDGF, RNPEP, HPSE, GM2A, IL12B, NAAA, PECR, CMBL, ITIH1, FRZB, TNFRSF6B, VIM, DNAJC17, APPL1, CALCB, PPT1, GUK1, IL1RN, CTSV, RALB, GLRX3, PLXNC1, ADH6, TPP1, SYTL4, PRG3, CBLN4, VTN, CR1, SERPINA11, PDGFC, EPHA4, CAMKK1, ECI2, MCL1, SDF2L1, LRRC4C, NRXN3, GLA, SERPINA5, TEC, CXCL12, APOA5, SELPLG, SEMA6B, STAM, INPP5B, MAN1A2, CST1, PRXL2A, CNRIP1, SPON2, PROS1, DTD1, PDLIM4, CLSTN2, SRGN, WIF1, PZP, PDCD5, UXS1, FCGR2B, S100A2, FBLN1, APMAP, ABL2, APCS, FAM3B, COLEC12, PLAUR, SAA2, SERPINH1, CFB, PRDX3, PCSK9, IL5RA, LGMN, PRCP, CCDC80, POLI, IGBP1, IL36R, VARS1, DPT, LRIG1, IL2RB, NAE1, CPOX, TFF3, C1orf198, ADH1A, C8G, SULT1A3, COL9A1, PF4, COCH, S100A14, ADAMTSL1, TESC, MAPRE2, PAWR, TRPM1, PDCD6IP, H6PD, RBP1, AZGP1, ACOT8, WFDC1, EFNA5, ERAP2, LIPN, IMPA1, ARPC1B, DAPK2, ADAM10, HDHD2, NCAM2, TNFRSF21, C1QTNF5, TLE5, HMOX1, NAGLU, KDR, RNASE6, F9, MMP1, CHL1, PCSK1, SIGLEC1, SELE, KLK7, CROT, GAA, ECM1, ACE, MTPAP, SPINT2, UNC5C, CBR1, TAGLN2, HYAL1, FBP1, FGF2, TMTC4, ASRGL1, CLEC4C, PLA2R1, FLII, ROBO1, SPON1, TNFRSF19, SERPINA3, NTM, POR, ATP1B2, PLXNB2, IL17B, PSMB1, ABO, CPB1, AMY2A, LILRA5, CHRDL1, REG3G, MATN3, MMP13, WWOX, TMEM132C, IGFLR1, GAS6, FCRL4, TMEM89, CNP, LYZ, LRP4, PPID, GOLM1, PLEKHA1, ENTPD6, RGMA, CPM, CYB5R2, ANG, CXCL11, TPST1, ARHGAP45, F10, VPREB1, CRTAM, THSD1, APOM, GSTA1, IL33R, COL6A1, GZMK, HLA-DRB1, DPEP2, ACVRL1, KLC1, APOC4, COL18A1, LDHC, MYO6, CRISP2, NHEJ1, BMPER, GXYLT1, SMPDL3A, RNASET2, PLXDC2, DTD2, RAP1GDS1, CDH17, UGT1A8, MFAP2, PSAPL1, ULK3, PAM, TTL, TNFRSF1B, C7, RETN, THBS2, FCRLB, PSG3, SEMA4D, ASPN, C1QC, C9, CFI, CHIT1, VWA1, TBCB, TPST2, LRIG3, MPL, ADSS1, CA13, PTHLH, SDF2, LTF, PACSIN3, DBI, PRSS8, B3GAT3, TFRC, MBL2, HSD17B10, MMAB, TGFBI, DPP7, PSG7, ITIH3, CACYBP, GLCE, FLRT2, AGRP, SPHK2, MTHFD2, LIFR, ITPA, TNFRSF17, CD8A, CA8, ALDH2, LUM, DPY30, EBI3, ATXN3, MXRA8, ZG16B, LGALS3BP, CD33, CTRB2, GPC5, RMDN1, PSMD9, SERPINF2, LEPR, APOC3, ANKRD27, POMGNT2, GSTM1, PLEK, CA1, DARS2, BTNL9, TAX1BP3, HSPB1, RSPO4, EHBP1, MAX, EPB41, AIF1, LGALSL, CARD9, SLAMF6, VAMP7, ATRN, PGP, CCS, HEXIM2, RTP4, IFNAR1, LYN, BTD, PDHX, MET, FBLN5, NLGN2, PLXND1, ADIPOQ, PDCD1LG2, SCG3, ARHGEF3, UGDH, CA6, CHMP3, RGMB, ATF6B, ALCAM, TNFRSF11B, SIGLEC6, DNAJC30, ADA2, PPA1, ENO2, GSTT2B, FGL1, CRABP2, UROS, SDCBP2, NPTXR, SEMA3G, GSTM4, SF3B4, TAPBPL, ASF1A, PCOLCE2, LGR4, LDHA, KNG1, LEFTY2, TNFAIP3, SEPSECS, TREM2, HDGF, CTSZ, UROD, NT5DC3, ABLIM3, CTSB, INHBB, LANCL1, TK2, SORT1, RSPO3, SNCA, SLITRK4, C6, PCBD1, IL18R1, RSPO1, CCL8, AKR1C4, NISCH, IL13RA1, LECT2, AMY2B, GGH, CST5, PRMT3, ITGA2, ADAMTS13, EPHA5, CXCL9, STAT6, EDAR, ANXA1, ENGASE, DEFA5, KL, CYB5D2, LILRA2, PLPP6, UPP1, SDSL, GPC6, SV2A, AKR1B1, NEO1, ITLN1, CALCOCO2, BET1L, CBLN1, QPCTL, GBP1, MST1, PXDN, TES, WNT4, CRHBP, PRPSAP1, CXCL6, WARS1, CHMP2B, LYPD3, B4GALT2, OGN, ICAM4, SERPINE2, NELL1, C1QTNF9, CRADD, TREM1, NAGPA, SEMA3C, SIGLEC12, TP53I3, NPW, KYNU, PTGES2, HS3ST3B1, MYOC, CPA4, NCR3, AKR7A2, NMB, PIR, PRKCSH, PRKCA, PALM, COL15A1, TGM3, NSF, AP2A2, SCARF1, BPIFB1, PDGFRL, PCYOX1, QPCT, NIT2, C1QTNF3, PPCS, ALOX15B, DLK2, FCN1, NID1, UNC5B, IDE, SEPTIN11, SAA1, GNLY, HP, GPX7, C1S, PNLIPRP1, PSG9, DNAJC10, REG4, TLR3, CAPN1, SRA1, SH3GLB2, POSTN, CD200R1, LILRB5, VWC2, ASGR1, FGR, RAB31, GLUL, NCAN, BID, SFTPD, LRRTM4, ZNF385B, GALNT16, HDHD3, RET, ISG15, PLXNA4, DTYMK, CPN1, HAPLN4, STARD5, SPINK5, AKR7A3, ACOT13, TSG101, GUSB, PNP, LPO, EGLN1, TF, SPINT3, CSF2RA, GMPR, IL18RAP, UGT1A6, SEMA5A, SIGLEC7, POGLUT1, CA10, GLTPD2, SULT2A1, ACADM, IL6R, TAPBP, PPIC, ASB14, RPIA, PCOLCE, TFF2, GLYAT, PNLIPRP2, APOA4, CAPG, MCEE, SELENOW, ALKBH3, TMEM132B, CCL22, HPCAL1, CBLIF, SNPH, PENK, ALDH6A1, HSD17B7, BIN1, IGFALS, TAC1, AHSG, IL1R2, LILRB3, CASS4, GFRA1, SIRPG, OLFM2, TIMP3, DCXR, LRRC15, CD200, SNAP29, BOLA1, FAM3D, SAA4, TRIM3, TEK, DLG3, RIGI, CDKN1B, TCN1, KIAA1549L, ERO1B, SOD3, FGFR1, CTSS, CCDC134, MANSC1, REN, DAPP1, MFGE8, NAP1L4, ACAA1, FGFR3, ERAP1, DNAJB14, COL2A1, CST7, CADM1, FASN, SWAP70, TMEM132A, MUC16, CDKAL1, RUNX3, HIBCH, AFAP1, PTPN9, ETFA, TSTD1, FABP1, CCM2, AKR1C3, IL1R1, EGFL6, MIA, SERPINA9, BST1, NADK, APOC1, MASP1, IRAG1, ITIH2, HAGH, MGAT4B, ABHD10, LGALS8, RFK, IHH, ACP1, AOC1, SPOCK3, LGALS2, PSMB4, YWHAB, BTC, SLITRK3, BPI, TIRAP, CFHR1, IL17RD, GCDH, A2ML1, FAP, DLK1, RHOC, INHBC, EPHB6, FBP2, DARS1, TREML2, MSR1, FUT8, FAIM, SERPINA7, PGM1, PTGFRN, C4BPB, HEXIM1, THBS4, CACNA2D3, OXT, SH3BP2, MMP10, UBE2F, B4GALT6, GCLM, ADH4, ITIH4, XRCC4, ARRB1, THG1L, ENPP5, LSAMP, GFRA2, LRRTM1, CREG1, PDXK, STC1, IL16, OBP2A, ADAM23, SHMT1, FKBP7, MFSD12, CRAT, REG3A, GNPDA1, SERPINA1, ZFPM2, KIR2DL3, VIT, CTSH, ENO3, F7, MGAT4C, A4GALT, HAVCR1, SH3BGRL3, APOL1, EPHA10, PLA2G2A, SCGB3A1, MFAP4, NBEAL2, SVEP1, FGG, MYBPC1, CST6, GATM, ISCU, PLCG2, NT5E, IL6ST, LRPAP1, PLD3, APLP2, CDNF, ANXA2, TNC, FJX1, ANXA4, ISLR2, KLRB1, METTL24, COMP, GPNMB, PLOD2, CPQ, PLCG1, SIAE, KLK11, CHST12, ALDOB, REG1B, DCTPP1, IL10RB, TNFSF8, CLSTN1, KREMEN1, PIP, HRG, SERPINB5, EGFR, MATN2, HJV, CFHR4, BCAM, DNAJB11, TMEM132D, ALB, GSN, IL17RA, SAR1A, XCL2, AGER, ENSA, LILRB2, IGSF8, NME4, MINPP1, TIMP4, AGT, NPNT, ADM2, GHR, CHKB, NPTX1, GFRAL, ARSB, SRI, VNN2, CD109, FAH, PMVK, NTRK3, PDK2, B4GALNT3, GSR, PDK1, CPXM1, SERPINB1, APOBEC3G, PON1, FMOD, DHX58, CD177, CHRDL2, PRKAB1, MAPK9, ADH5, NOTCH1, PLEKHA7, IL27RA, GNMT, FCER2, APOE, CSGALNACT2, EDA, QDPR, FAM234B, TMEM9, CHST4, ACBD7, PARK7, CELA2A, CCL25, DDX19A, AGFG1, ENPP2, VWF, GSS, EGF, ASIP, TXNL4B, C1GALT1C1, MDGA1, LMAN2, LYVE1, REXO2, MAPK13, FCRL3, EFNB1, NRP1, SPATA20, ECH1, EPHA2, FLRT3, FAM151A, CXCL16, SEMA4A, CD14, TEPSIN, NPHS2, BTNL8, PRPSAP2, MANSC4, S100A7, CNPY3, SPINK7, RBP4, FAS, HGD, PDIA5, ADAM22, KLB, SELP, CFHR5, GPC1, FTCD, CLEC11A, GGPS1, HTRA1, PRSS27, C1QL1, DECR2, TCL1A, APOL3, CFH, APOF, GLO1, GNRH2, CLEC1B, STX7, HABP4, NDST1, GUCA2B, BCL10, CSRP1, SLPI, ICOSLG, SECTM1, GRHPR, IGLL1, RAB6B, NDRG3, MAN1C1, TGM2, GABARAPL2, ART4, LGALS4, NUDCD3, MLYCD, ENPP7, POFUT1, B3GALT6, OBP2B, LY75, IDI2, HLA-DQA2, KLK8, GP1BA, CD55, FKBP1B, HEBP1, ACADVL, FGFBP3, MANBA, MMP12, CYTL1, BOC, SMPD1, RNASE2, TNFAIP6, PGLYRP3, TFF1, AMBP, PTPN7, PDGFRA, CD59, NID2, RRM2B, GP5, AFM, UBLCP1, NLGN1, LCP1, SULT1C2, TMEM106A, IGF2R, MTHFD1, MMP19, RPS6KA1, INSL5, IL11RA, CDCP1, GNPTAB, ATP13A2, RARRES1, GBP2, NUDT2, PFKM, CYB5A, SCUBE1, CLEC3B, FCRL1, MTMR6, ERN1, CD5L, HSF1, MMP9, CNTN1, HSPA1A, SCARA5, CFL2, CNTN5, FAM171B, FLT4, HSD17B14, FCGR3A, MCF2L, ADGRE2, TXNDC5, SYT11, SAT2, TNFSF12, XG, AGRN, CST2, MMP7, IFNGR2, IGFBP3, NTN4, RGS18, DLL1, IL1RAP, ACP6, PPIL1, PKDCC, CA3, ELMO1, CFHR2, SHBG, UBE2C, HTATIP2, LY9, MGAT2, CPN2, CREB3L4, SCUBE3, LARGE1, FH, GZMM, SERPINB13, HSP90B1, SPP1, SLAMF7, IDH1, ALDOC, EPHB2, TXNDC12, GPX4, COLEC10, SCIN, TNR, BTN3A3, TMED5, HADH, HHIP, COLEC11, RAB22A, CDHR5, ANTXR2, RBP5, CPZ, SORD, CRP, COL11A2, CA5B, USP15, ALAD, CNDP1, ICAM1, MZB1, ACAT2, COLGALT1, MX1, CETN3, BDNF, UBASH3B, EVL, IL9, DLAT, PRDX1, CLN5, FETUB, FOLH1, ERBB3, IVD, SEMA3E, PHEX, ECI1, SERPINB8, DSG2, BPHL, CXCL5, HAVCR2, PLG, LRP12, TNFSF14, BCHE, FAM20A, ACADSB, MS4A7, MYORG, PKP2, MVD, FSTL3, HMG20B, GZMB, OLFML3, MAN2B2, LCT, VEGFD, PLXNB3, ARSA, ADGRG1, GKN2, ROR1, FABP2, CD72, SERPINA4, AIF1L, CRYBB1, NUDT1, NMRK1, SH3BGRL2, KLKB1, WFIKKN2, PLAT, IL15RA, MLN, SPINK2, CD46, LHB, PCSK2, OMG, C2, CLIC5, USP8, SIGLEC14, CDON, NT5C, CHST9, TMEFF1, REG1A, EFEMP1, CTSF, HINT1, PDE5A, RNASE3, SH2D1A, SARS2, PRSS2, CTRB1, CDH5, LCN1, PHPT1, SPINT1, TFPI, KCNAB2, MANEA, PI3, LAMC2, TLR1, FKBP4, FAHD1, VEGFC, ALPP, CD209, MANF, PTGR3, CST3, B3GNT8, CCL7, NRP2, CNTNAP2, IRF3, PLTP, TMEM106B, ASPH, RTN4IP1, LRP11, TIE1, SLIT2, EGFLAM, EREG, CHI3L1, AGAP2, PDE3A, CHST15, ENPEP, APOB, SCARF2, MAD1L1, A1BG, PCSK7, LILRB1, PRTN3, ICAM5, PSG4, MAPKAPK2, ARG2, KLK3, DDX19B, FCMR, RAB1A, APCDD1, ADAMTS5, UNC5D, F2, PKLR, C1RL, MAGI2, IL12RB1, HAPLN1, CD36, ACAT1, AP1G2, EIF1AD, PDCD6, SPHK1, ZFAND1, ELANE, ART3, PRSS57, ADGRF5, PPIE, CRISPLD2, F5, COL6A3, PDGFRB, VEGFA, BCAN, CA11, COMT, RAB2B, OSMR, DCTD, KLK13, PRSS22, DKKL1, LGALS3, NT5M, FCN3, NT5C2, CRELD1, CCL11, TRDMT1, ARB2A
